Paper: PMC10362578
Source: Rummagene, which extracts columns of genes from supplementary tables. Genes are given as human symbols even where the study used another organism, and not in the table's order.

Column: 12957_2023_3090_MOESM2_ESM.docx-0-Gene
Caption: in two hypoxia subtypes (Fig. 3A). Most hypoxia genes presented the higher expression in cluster**2**  Additional file 2: Supplementary Table 2. Univariate-cox regression results of 258 hypoxia-relevant genes as risk factors of HCC patients
Genes (256): CSF1, IGSF3, OLFML2B, CREB3L1, GTSE1, OSBPL3, IER3, GAS2L3, SPP1, NRSN2, ARFGEF3, KRT20, SPRED1, SLC1A7, NCEH1, DNER, PLTP, BCAT1, STC2, IMPDH1, PLK1, OXCT1, SPHK1, MSC, ANLN, TYRO3, NCK2, HMOX1, TSPAN15, TMSB10, IGFBP3, FSCN1, MMP9, RASA3, TOP2A, APLP1, AGRN, C12orf75, SEMA6A, COL11A1, IER5L, PLXNA1, PLEKHA2, SERPINH1, CXCL1, PYCR1, LPCAT1, PLA2G7, UAP1L1, PLAUR, SPINDOC, CDC20, CXCL6, AKR1B1, CTSE, SLC2A1, CHST11, ZNF532, BAIAP2L2, S100A11, HTRA3, MEP1A, NCAPH, HIF1A, DNM1, CDKN1C, TMEM54, UCHL1, G6PD, KIF4A, CENPF, S100A9, TOR4A, HK2, HDAC7, PAEP, ITGAV, CXCL5, PRR11, CTAG2, CLSTN1, NPTX2, CBX2, OGFRL1, TMC5, BACE2, TNFRSF11B, MARVELD1, MYLIP, ADAM9, SMOX, KLHL29, PNMA1, LAMB1, FAM117B, PDE7A, DLGAP5, TRNP1, NT5DC2, FCER1G, CAPN6, PTGES, TMEM132A, FABP3, SINHCAF, PLCD3, SLC25A24, HOMER3, INAVA, NXPH4, BMAL2, RAP1GAP, CTHRC1, PDE4A, TGFB1, PKIB, RAB3IL1, SLC16A3, ABCC1, HKDC1, KIF2C, EEIG2, LOX, KCTD17, PHLDA2, MMD, EGLN3, KIF11, FCGBP, LHFPL2, TUSC3, S100A6, EPS8L3, KIF23, UBE2C, HSPA6, UNC5B, DAB2, ECT2, SMIM3, SERPINE2, DEPDC1B, NDRG1, KRT17, TEAD2, PKM, DSG2, CARMIL1, GCNT3, PRSS23, COXFA4L2, TNFRSF21, STK39, BUB1B, ARHGEF2, SERPINE1, TMEM45A, SLC7A1, RNF24, FMNL2, SLC1A5, DBN1, ACSS1, LYPD1, SERPINI1, SLC6A6, PLPP2, MEX3A, LAPTM4B, FZD1, ALDOA, B3GNT5, PFKFB3, TTC39A, KIF20A, TRIP13, WDR62, ZNF320, BUB1, SSTR2, ASNS, RGS2, UHRF1, CTSV, CDCA8, CD24, AGR2, GLDN, ADGRE5, SLC7A8, PIP4P2, ICAM1, ELF4, NUF2, MMP14, LMNB2, RHPN1, PFN2, PNCK, SLC12A2, PGF, S100A8, ENO2, PLXNA3, VLDLR, CHGA, SCRN1, MTCL1, CDR2L, PLBD1, ITGA2, PTK7, CXCL8, NFE2L3, NEURL3, ASRGL1, MKI67, TTYH3, CDCA7L, MFSD6, KIF3C, IKBKE, CDCA7, RNF145, MYBL2, SLC75A1, PAM, SLC6A8, FABP5, KIF18B, CLGN, RTL6, CA9, PGAP4, SOX4, PTHLH, PAQR5, HILPDA, SLC38A1, PLP2, TREM2, SLC7A7, NCS1, GRAMD1B, STX3, SFXN3, TNFAIP8, PFKP, LPCAT4, RASSF8, MMP7, AURKB, LIMK1, SPRING1, CHAF1B, PAFAH1B3

Column: 12957_2023_3090_MOESM1_ESM.docx-0-Gene
Caption: subtypes (Fig. 3A). Most hypoxia genes presented the higher expression in cluster2 relative to cluster**1**  Additional file 1: Supplementary Table 1. Univariate-cox regression results of 226 hypoxia-relevant genes as protective factors of HCC patients
Genes (207): EPHX2, GYS2, AFM, RBP4, SLC51A, HSD17B8, USH2A, GCDH, MASP2, ALAD, APBA1, SLC17A2, F9, SPP2, APOC1, APOA5, BAAT, DHRS1, CYP4A11, ABCA6, HMGCS2, NR1I2, FBP1, LEAP2, PROC, GFRA1, CFHR3, MGMT, SLC46A3, MST1, CPB2, GPT2, RAMP1, PDK4, CHAD, AKR1D1, GPLD1, RIDA, ETNPPL, ALDOB, SLC22A10, ZNF385B, AGXT, FMO3, SEC14L2, TMT1A, CYP3A5, ACADL, GADD45G, CYP2A6, AMDHD1, F13B, DEPDC7, DCXR, MYRIP, APOA1, SLC38A3, JCHAIN, CYP4F12, CPS1, SULT2A1, ADI1, ACBD4, ACOT12, BHMT, SEPTIN4, LRRC3, GPT, ANO1, SLC38A4, TTC36, CAT, APOC3, F12, SLCO2B1, RBP5, HAAO, SLC25A15, ABCA8, RNASE4, ACSM2A, HAO1, AKR7A3, ADH1B, HAO2, CCDC170, ABAT, IL33, AMBP, RGN, ANXA10, C4BPA, TAT, HPR, FTCD, ALDH2, FBLN2, ALDH6A1, KNG1, GNMT, AASS, CYP8B1, ALAS1, ADH1C, APOF, UPB1, CLYBL, SERPINC1, LPA, SLC16A11, MLXIPL, FAXDC2, SLC27A5, ADH4, IGSF23, GRHPR, PCK2, HPD, GAMT, TM6SF2, SARDH, FMO4, ADHFE1, HRG, PIPOX, SLC22A1, RTP3, LDHD, CYP2D6, CD14, CYP2C8, GSTZ1, SHMT1, ANG, PLG, CRYL1, SRD5A2, LCAT, ALDH5A1, C8A, UROC1, AZGP1, HJV, CLDN14, C6, FETUB, CUX2, TFR2, CA5A, PON3, SORD, HSD17B13, TMPRSS6, CYP7A1, CYP2C9, MAMDC4, SLC6A1, RCL1, RDH16, CYP27A1, TTR, G6PC1, ACE2, ELFN1, SAA4, HAGH, SLC10A1, F11, PROZ, AR, C4BPB, AQP9, A1BG, BDH1, PAH, AOX1, CDO1, ECI2, RORC, PON1, MAT1A, OTC, HSD17B6, EHHADH, ACKR2, SLC1A2, CFHR4, HPX, LECT2, CPN2, ECM2, GLYATL1, CFHR5, CYP3A4, ADH1A, TMEM82, ACSL6, SPARCL1, OGDHL, ITIH1, CTH, IYD, HGFAC, DMGDH, KLKB1, SLC2A2, CFB
